Paper: PMC7131892 (part 64 of 222)
Gene lists read by software from the paper's tables and supplementary files (Rummagene). Names were converted to human gene symbols, whatever the organism studied; row order is not kept.

Column: NIHMS1554664-supplement-Sup_DataSet_5.xlsx-GO_PD-Unnamed_11
Caption: top of the list by performing an incremental enrichment analysis (Methods, see Supplementary Data 4–**5**)  Supplementary Data 5 Gene ontologies of brain disorder risk genes based on cMAGMA
Genes (285): AADAT, AASS, ABCB4, ABCC2, ABL1, ACO2, ACTB, ACVR1, ACVR2A, ADORA2B, AHCY, AIFM2, AKAP11, AKAP8L, AKT3, ALDH3B1, ANLN, AP2S1, AP3M2, APAF1, APOA4, APOC3, ARHGAP44, ARHGEF2, ARID4A, ASF1A, ATP1A2, ATP1B3, BAX, BCAR1, BCAT2, BMP7, BPIFB1, BPIFB2, BRCA1, BRDT, BRPF3, CAPRIN2, CAPZB, CASP8, CCNB1IP1, CCNT2, CCR6, CCRL2, CCT4, CD27, CD74, CD9, CDADC1, CDC25B, CDC42, CDC7, CDIPT, CERS5, CFLAR, CHD5, CLASP1, CLCN3, CLTCL1, CNN2, COBL, COX15, CSE1L, CSTA, CTNNA1, CX3CL1, CXCL2, CYLD, CYP26A1, CYTH3, DAPK2, DDX1, DDX11, DGKQ, DLG1, DLG4, DNMT3B, DSG2, DVL2, DYRK1A, ECHDC2, EDN1, EFNA3, EHD2, EHD3, EIF2AK2, EIF4G1, ELL, ELOVL1, ERBB3, ERCC1, EREG, ERI1, ERLEC1, EXOC5, FBXL19, FCGR2B, FDFT1, FIG4, FKBP1A, FOXC1, FYN, GAB2, GAL, GCH1, GCK, GHSR, GNAS, GNPTG, GOPC, GPI, GPR87, GSK3B, H6PD, HABP4, HAVCR2, HHATL, HIF1A, HPF1, HRG, HSPA5, HSPA6, IFNA21, IFNA8, IFT172, IP6K2, ISL1, ITCH, ITIH1, JADE2, JMJD6, KAT8, KCNQ1, KDM2B, KDM4A, KEAP1, KIF1B, KITLG, LAMA3, LAMC3, LAMP3, LAMTOR2, LGALS3, LIG1, LIMA1, LIMCH1, LPXN, LTF, LZTS3, MAD2L2, MAGI3, MAP4, MAP4K4, MBD3L3, MCAM, MCCC1, MCU, MED24, MEF2C, MGRN1, MRPS35, MSH6, MYH7B, MYO3A, MYO3B, MYOC, NCKAP1, NDE1, NDUFAF2, NDUFB10, NME3, NOP58, NPC1L1, NPFF, NR1H4, NRP1, NSF, NSFL1C, NUBP2, NUCKS1, NUP160, OAT, P2RX4, PABPC1, PAM, PAX2, PDGFB, PEX3, PGLS, PI4K2B, PIAS1, PIK3C2A, PKP1, PKP2, PLEKHG6, PNPO, POLD3, POLR2B, POP4, PPEF2, PPIF, PPP2R3A, PRDM1, PRDM6, PRKACA, PRKCH, PRKCZ, PTBP1, PTGS2, PTN, PUM2, PVR, PYCARD, RAB27A, RANGAP1, RBL1, RC3H2, RFC1, RFC2, RHEB, RHOA, RIOK3, RNF114, RNF40, ROCK1, RORA, RPGRIP1, SCARB2, SCFD1, SETD1A, SH3GL2, SH3PXD2A, SIRT4, SKAP2, SLC15A1, SLC25A27, SLC4A11, SLC4A8, SNCA, SNRPD3, SPEF1, SPI1, SSBP1, STAT5A, STX1B, STX4, SYT4, SYT7, TACR2, TAS2R7, TAS2R8, TBX3, TBXAS1, TFAP2B, TFAP2D, TFB1M, TFRC, TGFB1, TGFB2, TMEM175, TMEM214, TNIP3, TOP2B, TP53BP1, TPR, TRIM46, TSPAN32, TULP2, UBE3C, UFSP2, UGGT2, UNG, USP2, UTS2, VAMP4, VAMP8, VCL, VSIR, VTI1B, WAPL, WNT3, WNT5A, XYLT2, ZBTB16, ZBTB7B

Column: NIHMS1554664-supplement-Sup_DataSet_5.xlsx-GO_PD-Unnamed_12
Caption: top of the list by performing an incremental enrichment analysis (Methods, see Supplementary Data 4–**5**)  Supplementary Data 5 Gene ontologies of brain disorder risk genes based on cMAGMA
Genes (293): AADAT, ABCC2, ACAA1, ACO2, ACOD1, ACTB, ADAM15, ADSS2, AGA, AKR7A2, AKT3, ALAS1, ALDH6A1, ANAPC4, AP1M1, AP3D1, AP3M1, AP3M2, APEX1, APOA1, APOA5, APOC3, ARFIP2, ARG2, ARHGAP33, ARHGEF2, ASF1A, ASPA, ATAD2B, ATG14, ATG2B, ATG5, ATP12A, ATP1A2, ATP1A3, BAG1, BAIAP3, BAX, BCKDK, BCL10, BCL3, BIRC3, BMPR2, BST1, BTAF1, C1QBP, CAMK2B, CASP8, CCDC88A, CCL22, CCL26, CCNE1, CCR2, CD79B, CD84, CDC25B, CDC42, CDC5L, CDIPT, CDK13, CEACAM1, CHMP5, CHRNA3, CLASP1, CLTCL1, CLU, CNOT2, CNTN1, COASY, CRH, CRYAB, CSE1L, CSK, CTF1, DAPK2, DDX11, DEFB127, DLG1, DLST, DNAJA1, DNASE1L3, DNMT3A, DNMT3B, DRD2, DSP, EDN1, EED, EFNA1, EFTUD2, EHD1, EHD3, EIF2B3, EIF2B4, EIF4B, EMX1, ENTPD2, EP300, EPDR1, ERCC8, EXOSC7, FBXW11, FCER1G, FCGR1A, FCGR2A, FGFR1, FYN, FZD3, G3BP2, GAL, GCKR, GCNT3, GDF15, GOPC, GUCA1A, HAGH, HES1, HGF, HIPK2, HMMR, HSD17B4, HSP90AA1, ICAM1, ID2, IFNA5, IFT172, IL17F, IL20RA, IP6K2, ISL1, ITCH, ITGA3, ITK, JADE2, JMJD6, KDM4C, KHK, KIF26A, KITLG, KLHL42, KLK8, LAMP3, LBR, LGMN, LHCGR, LIF, LIMA1, LONRF2, LRRK2, LTF, MAD2L2, MAEA, MAIP1, MAP2, MAPK1, MAPKAP1, MAPT, MBD3L4, MCOLN3, MCU, MEGF8, MEOX2, MGST2, MICU1, MNAT1, MRE11, MYBPC2, NAGLU, NCAPD2, NCBP3, NHERF1, NME4, NME8, NOD2, NOS1, NPC1L1, OPRM1, P2RY6, PARP4, PAX2, PDCL3, PDE6C, PDGFB, PDGFRB, PFN2, PHF20, PHLDB1, PI3, PICALM, PIK3AP1, PIK3CB, PITX3, PKP2, PLA2G3, PNPO, POLA2, POLE2, POLR2B, POLR2D, POT1, PPARGC1A, PPIE, PPP2R2C, PPP2R5B, PPP5C, PRKCZ, PSMA2, PSME4, PTGS2, PTPRC, PUM3, PYGM, RAB10, RAB27A, RAB29, RABGAP1, RAD18, RAD51, RANBP1, RANGAP1, RBFOX1, RBM22, RBX1, RFC2, RIOK2, RIT2, RNF141, RNF40, ROCK1, RPA3, RPL26L1, SCARB2, SEMA3A, SESN1, SGK2, SH3GL2, SH3GLB1, SH3YL1, SHLD2, SIX4, SKAP2, SLC26A1, SLC26A4, SLC32A1, SLC41A1, SLC46A1, SLC4A4, SMAP1, SNAI1, SNAP47, SNAP91, SNCA, SNU13, SNX17, SNX6, SOX5, SPCS1, SPDL1, SPI1, SREBF1, ST8SIA2, STAP1, STRAP, STX4, SUDS3, SYBU, SYCP3, TAB2, TAL1, TAS2R10, TAS2R9, TJP1, TNRC6A, TPR, TRPC4AP, TSC2, TSPAN32, TUBA1B, UBE2W, UCN, USP34, UTP20, VAMP4, VCL, VDR, VPS35, WDR6, WNT3, WNT4, XPO1, XPO4, ZBTB32, ZFYVE16, ZW10

Column: NIHMS1554664-supplement-Sup_DataSet_5.xlsx-GO_PD-Unnamed_13
Caption: top of the list by performing an incremental enrichment analysis (Methods, see Supplementary Data 4–**5**)  Supplementary Data 5 Gene ontologies of brain disorder risk genes based on cMAGMA
Genes (297): ABITRAM, ABL1, ACADVL, ACMSD, ACTR2, ACVR2A, AGO1, AGXT2, ANAPC4, ANGPT2, ANXA1, AP2B1, AP3M2, APIP, APOA1, APOA4, APOH, ARFGEF2, ARG2, ARHGAP44, ARIH2, ATAD2B, ATG5, ATP8B1, BCAR1, BCAT2, BMP7, BRCA1, BST1, C2CD3, CASR, CCAR2, CCL17, CD160, CD74, CDC23, CDC42, CDK5RAP1, CERS2, CHGA, CHMP4B, CHPT1, CHRAC1, CHRNB2, CLTCL1, CNFN, CNOT2, COASY, CPLX1, CRBN, CRY2, CTDP1, CTSB, CXCL2, CXCR2, CXCR4, CYLD, CYP27B1, DBNL, DCPS, DEK, DEPDC5, DERA, DLG2, DRD2, E2F1, EDN1, EFNA4, EGR1, EIF2AK2, ELMO1, ENO1, EP300, EPCAM, EPG5, EPN2, EPS15, ERBB3, ERCC2, ERCC8, ESPNL, EZR, FAR2, FBXL5, FCGR1A, FCGR2B, FECH, FERMT1, FHIP1B, FLT1, FOXA1, FOXC1, FOXN3, FYN, FZD9, GALR1, GAR1, GATA2, GCH1, GH2, GHRHR, GLI3, GNAS, GOT1, GPAM, GPC1, GPNMB, GREB1L, GRM6, GSR, HDAC9, HES1, HIP1R, HSPA5, IFNA16, IFNA21, IFNG, IL10, IL33R, IL40, INS, ITCH, ITGA2B, ITPKB, JCHAIN, JPH4, KAT6A, KAT8, KCNQ1, KDM2B, KDM4C, LAMC2, LAT, LCP2, LEPROTL1, LRP6, LRRK2, MAEL, MAIP1, MAJIN, MAP2, MAP4K4, MAPK9, MAPKAP1, MAPT, MARCO, MAVS, MBD3, MBD3L2, ME1, MECOM, MEF2C, MICU2, MOCOS, MPG, MRE11, MSH6, MTF2, MTIF3, MYD88, MYH7, MYOC, MYOM2, NANS, NCDN, NDUFB10, NECAB3, NFATC4, NIN, NME3, NMU, NOD2, NOL3, NR1H3, NT5C3A, NUDC, NUMB, NUP42, NUP85, P2RX7, P2RY14, PABPC4, PACSIN2, PAX2, PDE4D, PDE8A, PDGFB, PDHB, PEX5, PGD, PHF5A, PICALM, PIK3CA, PITPNM2, PKD2, PKP2, POLD1, POLD2, POLD3, POLI, POLR2E, PON3, PPP2R3A, PPP2R5C, PPP5C, PRDM12, PRKACA, PRKCH, PRSS8, PSD, PSEN1, PTGES3, PTN, PVR, RAB11A, RAB29, RAB7A, RABAC1, RALBP1, RAPGEF5, RBM22, RECQL4, RIMS1, RIT2, RNF4, RNF40, RNF8, ROCK1, ROPN1B, ROS1, RRM2B, RRP15, SCT, SEH1L, SELENOK, SENP1, SESN3, SGK3, SH3GL2, SHROOM3, SIRT4, SLC11A2, SLC1A3, SLC25A1, SLC25A17, SLC26A1, SLC26A3, SLC2A13, SLC30A9, SLC4A11, SLC9A1, SMARCD3, SNCA, SNX1, SNX10, SPAG9, SPEF1, SPI1, SPPL2C, SSB, STAP1, STAT1, STK39, STN1, STON1-GTF2A1L, STX3, STX4, SYNGR3, SYT1, SZT2, TAL1, TAS2R3, TAS2R7, TBPL1, TCP1, TELO2, TFAP4, TFRC, TGFB1, TJP2, TMEM175, TNNT1, TPI1, TPR, TRIM46, TRIM54, TRPM7, UBE4B, UFD1, UPK3A, VPS25, WDR37, WNT5B, XPO1, XPO4, YTHDF1, ZC3HAV1

Column: NIHMS1554664-supplement-Sup_DataSet_5.xlsx-GO_PD-Unnamed_14
Caption: top of the list by performing an incremental enrichment analysis (Methods, see Supplementary Data 4–**5**)  Supplementary Data 5 Gene ontologies of brain disorder risk genes based on cMAGMA
Genes (302): ABI1, ABL1, ACACB, ACOD1, ACTA2, ACTB, ADAM15, ADNP, ADORA2B, AFF4, AK1, AKR1A1, ALDH3A2, ALDH6A1, ALKBH5, ALOX12, ANAPC4, ANGPTL8, AP1M1, AP3D1, APBB1IP, APOBEC2, APOC3, ARFIP2, ARID4B, ARNT, ARRB2, ASAP1, ASCL1, ASPM, ATP1A3, ATP9A, AUNIP, BECN1, BID, BIN1, BMP5, BMPR2, BPIFA1, BRD8, BST1, CA10, CALCOCO1, CAPN3, CBFB, CCDC88A, CCL22, CCL24, CCN3, CCNT2, CCR7, CCT7, CD274, CD74, CDC123, CDK13, CEACAM1, CEP112, CEP192, CHMP4B, CLIP1, CLU, CNNM4, CNOT1, CNOT2, CORO1A, CPLX1, CPOX, CSH1, CYFIP2, CYLD, DDX6, DEGS1, DGKG, DGKQ, DNAJC2, DTNBP1, DYRK1A, E2F1, ECHDC2, EFNA1, EFNA3, EGF, EHD3, EIF3M, EPB41L2, EPS15, ERCC2, EXPH5, FBXL5, FCER1G, FCGR2B, FGF8, FGFR1, FGFR2, FKBP1B, FKBP8, FOXA1, FUS, GALR1, GCN1, GEN1, GHRH, GHRL, GNPTAB, GOT1, GPC1, GPR171, GSTZ1, HAVCR1, HAVCR2, HDAC7, HIPK2, HPS6, HSPE1, ICAM1, ID2, IFNA5, IFNGR1, IFNW1, IGF2, IL12RB1, IL1A, INS, IRAK3, ISL1, ITCH, JAK2, JMJD6, KATNB1, KCNAB2, KCTD17, KDM3A, KDM5B, KIF3C, KITLG, KLHL7, LAMB1, LAMTOR2, LCE2B, LDB1, LIF, LPCAT2, LRRK2, LTF, LZTS1, MACF1, MAP2, MAPKAPK5, MAPRE1, MAPT, MBD3L5, MCCC1, MED25, MEIOB, MICU2, MYH9, NAGLU, NCAPH2, NDE1, NHERF4, NME5, NOP14, NOP16, NOXO1, NPRL3, NR1H4, NRP1, NSF, NSFL1C, NTN1, OAS1, OPN4, OPRD1, OPRL1, OSR1, P2RX7, P2RY12, PARD3, PAX2, PDE4D, PDGFB, PFN1, PIBF1, PICALM, PIGV, PKD2, PKN2, PLEKHG6, PLEKHM1, PLG, PLS1, PMPCA, POLD2, POLD3, POLR2B, POLR2F, POLR2I, PON2, PPL, PPP1R12A, PPP1R15A, PPP2R1A, PPP2R2C, PREX2, PRLH, PRPF6, PSD, PSMC3IP, PTPN23, PUM2, PYGL, RAB10, RAB27A, RAB7A, RABEP1, RAD18, RAD51C, RALA, RAP1GAP, RBX1, RFC5, RGCC, RHAG, RIT2, RNASET2, RPA2, RPA3, RPGRIP1, RPH3A, RPP30, RRP8, RSAD2, SBDS, SBF1, SCARB2, SDCCAG8, SDHA, SEMA4C, SETD1A, SGIP1, SIAH2, SIRT1, SLC1A3, SLC25A11, SLC25A21, SLC26A4, SLC2A8, SLC45A3, SLC46A1, SNCA, SNX3, SOX5, SPAG9, SRCAP, SREBF1, SRPK1, STAP1, STRAP, STX1A, SUFU, SULF1, SYNGR3, SYT4, TAB1, TAF2, TAS2R4, TAS2R9, TBC1D23, TBX21, TCF21, TGFB1, THPO, TKT, TMC2, TMEM43, TNKS2, TNNC1, TP53BP1, TRIM21, TRIM22, TTPA, TYMP, UBE4B, UBQLN4, UGGT2, VCL, VDR, VPS35, VTI1B, WNK1, WNT11, WNT3, WNT4, WNT9B, XKR8, XPO1, XPO6, ZBTB7B, ZC3H14, ZIC2, ZP3

Column: NIHMS1554664-supplement-Sup_DataSet_5.xlsx-GO_PD-Unnamed_15
Caption: top of the list by performing an incremental enrichment analysis (Methods, see Supplementary Data 4–**5**)  Supplementary Data 5 Gene ontologies of brain disorder risk genes based on cMAGMA
Genes (289): ABCA7, ABI2, ACKR4, ACO2, ACOX3, ACSBG1, ADCY2, ADD2, ADORA2A, ADRA2A, AGO1, AKT1, ALKBH1, ALOX12, APOA1, ARHGEF2, ARHGEF5, ASB1, ATM, ATP11B, ATP1B2, ATP8B1, B4GALT3, BAX, BHLHA15, BHLHE40, BIN3, BOLL, BRPF3, BYSL, CALM2, CASQ2, CCL17, CD40, CD9, CDC23, CDC42, CDCA5, CEACAM1, CEPT1, CHMP3, CLTA, CLU, CNOT2, COBL, COL17A1, CPNE6, CPOX, CRNKL1, CRY2, CSTA, CTDP1, CTNNA2, CTSZ, CUL1, CXCL12, CYLD, CYP2D6, DDRGK1, DDX17, DEFA1, DGAT2, DLG1, DLX1, DLX2, DNAJB1, DNAJB6, DNPH1, DOT1L, DUT, EDN1, EEA1, EEF2K, EFNA1, EFNA3, EHD2, EIF4A3, EIF5A, ELANE, EPS15, EPS8, ERRFI1, ESRRB, EXOC5, FAM13B, FCGR2B, FDFT1, FGF1, FGFR3, FHIP1B, FLRT3, FOXA2, FZD2, FZD9, GAB2, GABARAP, GAK, GATA2, GDAP1, GGA1, GHRH, GJA1, GNA12, GNAT2, GOT2, GUCA2B, HAS3, HIF1A, HIPK2, HSD3B7, HSP90AA1, HSPG2, HTD2, HYKK, IFNA16, IFNE, IFNG, IL17RB, INHA, IREB2, ISL1, ITPKB, KANSL1, KCNA1, KCNIP2, KCNJ2, KCNQ1, KDM3A, KHDRBS2, KIF2B, KIF5A, LAMP3, LAMTOR2, LCE3D, LCP2, LEMD3, LMAN1, LRRK2, LTK, MACIR, MAP2, MAPK1, MAPT, MAVS, MBD2, MBD3, MCCC1, MED1, MEF2A, MEF2C, MEOX2, MGST2, MLH1, MPL, MRTO4, MSGN1, MSX2, MTA3, MTF2, MYL9, MYLK, MYOG, MYOM1, N4BP2L2, NAPEPLD, NCF1, NCKAP1, NDN, NDUFAF2, NECAB2, NFE2L1, NFU1, NHERF1, NLRC4, NME8, NOD1, NOD2, NR1H4, NT5C, OPN4, P2RY13, PARP11, PARP3, PARP4, PARP9, PAX2, PCGF6, PCNA, PCSK6, PDCD2, PDE6C, PDGFRB, PDZD8, PES1, PFDN2, PGAM2, PHACTR3, PHOX2B, PIGU, PIK3CB, PIK3R1, PIP, PKD2, PKN2, POLD2, POLE4, POLR2G, PPEF2, PPP2R5C, PRDM15, PRKCD, PROX1, PTGS1, RAB21, RAB29, RAB7A, RABGAP1, RAD18, RAD51B, RANGRF, RARRES2, RBX1, RDH11, RECQL5, RFC5, RFX4, RHOA, RNF14, RNMT, ROCK1, RPA2, RPA3, RPP14, RPS2, SEMG1, SH2D2A, SH3GLB1, SHH, SIX4, SLC1A3, SLC25A19, SLC26A3, SLC26A8, SLC2A13, SLC2A8, SNAI2, SNAP47, SNAP91, SNCA, SNX27, SP100, SPAG6, SPATA7, SPDYA, STAT5A, STK39, SYT11, SYT17, TAL1, TAS2R3, TAS2R5, TBC1D12, TCP1, TGFB1, TH, TJP2, TNK2, TOX4, TP53BP1, TRAF6, TREM2, TRIM46, TRPM7, TSPAN32, TSPO, TUBB4A, TUBG1, TYRO3, UBE2D2, UBIAD1, USP33, VPS35, VRK2, WBP4, WNT4, WNT9B, XRN1, YPEL3, ZC3H8

Column: NIHMS1554664-supplement-Sup_DataSet_5.xlsx-GO_PD-Unnamed_16
Caption: top of the list by performing an incremental enrichment analysis (Methods, see Supplementary Data 4–**5**)  Supplementary Data 5 Gene ontologies of brain disorder risk genes based on cMAGMA
Genes (279): ABI2, ABL1, ACOX3, ACTB, ADAM15, ADD1, ADORA1, ADORA2A, AFM, ALDH1A1, ALKBH1, ALOX5AP, AP1B1, AP3B2, APOBEC3F, ARHGAP31, ASS1, ATM, ATP1B2, ATP6V0A1, ATP8B4, AUH, B2M, BAX, BBS9, BCKDK, BIRC2, BIRC3, BMI1, BMP2, BMP5, BPI, BRDT, CCL7, CCND1, CD40, CDC37L1, CDC42, CDIPT, CEMIP, CENPQ, CHFR, CLASP1, CLIP3, CLN3, CLTA, CREB3L3, CRMP1, CROCC, CRYGD, CSNK2A2, CYB5R3, CYLD, DCTD, DENR, DGKQ, DHRS9, DICER1, DLG4, DNAL4, DRD2, DYNC1I2, EFHC1, EFNA1, EIF3F, EIF4G1, ELMO2, EPS15L1, ERCC2, ETS1, ETV5, EZH2, F7, FBLN1, FBXL19, FCER2, FCGR3B, FGF10, FGF21, FGF8, FGFR3, FOXA1, FZD2, FZD3, GAB2, GAPDH, GCNT3, GFPT2, GFRA2, GHSR, GLE1, GLRA1, GNA12, GNAI3, GNB1, GOLPH3L, GPR17, HAMP, HAVCR2, HCRTR1, HDAC1, HDAC10, HDAC5, HDAC7, HES1, HIF1A, HIP1, HMG20B, HMGA2, HMGB1, HRC, HRG, HSD17B4, HSPA5, HSPD1, IAPP, ICAM1, IFNA10, IFT20, IGSF9B, IL12RB1, IL33, INS, ITCH, IVL, KARS1, KDM4C, KIF18B, KIF1B, KIF3C, KIT, LDLRAP1, LETM1, LGALS3, LMNA, LRRK2, LSP1, LTF, LY96, MAD2L2, MAN2A1, MAPK1, MAPT, MAVS, MAX, MEI1, MMP24, MRC2, MTA3, MYH14, MYO10, MYO1E, MYO3A, MYOD1, MYOM1, NCF1, NCK1, NEDD4, NEK6, NLRP1, NOD2, NOP58, NPAT, NSFL1C, NTN4, NUP133, P2RY12, PARP9, PCGF3, PDHX, PGS1, PHF23, PI3, PIAS1, PIGB, PKD2, PLEKHA1, PML, POLD2, POLK, POP5, POT1, POU4F3, PPP1R15A, PPP2R1A, PPP2R5B, PRKCD, PSEN1, PSEN2, PTCH1, PTCH2, PTGER3, PTGS2, PTHLH, PTPRC, RAB21, REEP2, RFC5, RHOA, ROCK1, RPA3, RPS19, RSAD2, SALL1, SDCCAG8, SEC31B, SELENOI, SERPINE2, SETD1A, SGK1, SIRT1, SIRT5, SIX1, SLAIN2, SLC17A6, SLC26A8, SLC30A9, SLC45A3, SLC4A9, SLC9A1, SMARCA2, SNAI1, SNCA, SNRNP70, SNU13, SNW1, SNX1, SPG7, SPINK5, SREBF1, SRF, SRM, SRPK1, STAR, STMN2, STX3, SYCP2, SYNE4, TAB1, TAB2, TAF2, TAF5, TAS2R13, TAS2R4, TCF21, TDP1, TH, THBS3, THRB, TIA1, TIAL1, TIPIN, TLR2, TMC1, TNFAIP1, TNKS2, TP53INP2, TRIM21, TSC1, TSPO, TTBK1, TYW1, TYW5, UBE2C, UBR5, UFL1, UGGT1, UNG, VPS35, VPS4B, WDR1, WNK1, WNT4, XRN1, ZBTB7B, ZDHHC2, ZFAND6, ZFYVE26, ZNF706

Column: NIHMS1554664-supplement-Sup_DataSet_5.xlsx-GO_PD-Unnamed_17
Caption: top of the list by performing an incremental enrichment analysis (Methods, see Supplementary Data 4–**5**)  Supplementary Data 5 Gene ontologies of brain disorder risk genes based on cMAGMA
Genes (268): ABL1, ABLIM1, ACAD8, ACKR3, ACOD1, ACP5, ACTB, ADORA1, ADORA2A, AGO2, AK7, ALOX15, ANXA1, APBB1, APEX1, ARHGEF2, ART4, ATG16L1, ATG2B, ATP1B1, ATP8B1, BAG1, BARX2, BAX, BCL10, BIN3, BLOC1S6, BLVRB, BMAL1, BMP6, BNIP3, CAPZB, CASP8, CBFB, CCAR2, CCL2, CCL22, CCL24, CCT5, CERS2, CFAP418, CHGB, CLDN18, CLIP3, CMA1, CMPK2, COLEC11, CRAT, CRLS1, CTH, CXCR2, DEPDC5, DHX58, DICER1, DLG1, DLGAP5, DLST, DMTN, DNA2, DSC2, DUT, DYRK1A, DZIP1, EDN1, EFNA1, EFNA4, EGF, EIF2AK2, EIF3CL, ELOVL3, EML2, EP300, ERBB3, EXOSC2, EYA1, EYA2, EZH1, FADD, FCAR, FEZF2, FGF22, FGFR2, FKBP1B, FN1, FOXA1, FXN, FXYD2, GAD2, GAK, GGA2, GHRL, GLYCTK, GPLD1, GRPEL1, HCRT, HIP1, HMG20B, HSP90B1, HSPD1, ICAM1, IFNA2, IFNW1, IL10, IL12RB1, IL1B, IL4R, INS, IRX2, ISL1, ITCH, KARS1, KCNA5, KCNAB2, KCNQ1, KDM3A, KHDRBS1, KIF24, KLC3, KLF13, KLHL2, KLHL20, LAT2, LATS1, LRP2, LRRK2, LRSAM1, MAPK1, MAPRE3, METTL3, MON2, MORN4, MRNIP, MSTN, MYC, MYH1, MYL12A, MYL12B, NDE1, NEDD4, NFU1, NHERF2, NKX2-2, NLGN1, NOD2, NOLC1, NOM1, NPRL2, NRP1, OGFOD1, OGG1, OPN4, P2RX2, P2RX7, PALS1, PARP2, PCDHB4, PCGF3, PDGFRB, PFN1, PHACTR3, PHF23, PIGF, PKD2, PKP2, PLEKHA4, PLXNB2, PNPLA3, POLD3, POLR2I, PPIL2, PPP2R2D, PPP3CA, PPP3CB, PRKACA, PRKCH, PROX2, PRPF31, PSAT1, PTEN, PTN, PTPRC, RAB21, RAB27A, RAD51, RALBP1, RANBP3, RBP4, RDH8, RFC5, RHOA, RIOK3, RPA1, RPA2, RPP25, RTEL1, RUNX2, SAMD15, SAR1A, SBF1, SCARB2, SCD, SEC16A, SEC23IP, SERPINF1, SF3B6, SH3GL2, SLC11A2, SLC15A2, SLC2A5, SLC38A7, SLC44A2, SLC4A3, SLC4A9, SMAP1, SMARCA5, SMARCD3, SMPD1, SNAP47, SNCA, SNRNP70, SORL1, SPRR3, SRCAP, SSBP4, STAP1, STC2, STK39, STON1-GTF2A1L, STX1B, SULF2, SUN2, SYCP3, TADA1, TAL1, TAS2R40, TAS2R5, TBC1D23, TCF21, TDRD12, TECPR1, TGFB1, THRA, TLN1, TLR9, TMEM163, TNFAIP3, TOP2B, TOR1B, TP53, TP63, TSG101, TSPAN9, TTYH1, UCN, UIMC1, USP36, VAMP8, VCL, VPS25, VPS4B, VWA2, WIPI1, WNT3A, WNT4, XRCC2, YTHDF1, ZC3H13, ZFYVE28

Column: NIHMS1554664-supplement-Sup_DataSet_5.xlsx-GO_PD-Unnamed_18
Caption: top of the list by performing an incremental enrichment analysis (Methods, see Supplementary Data 4–**5**)  Supplementary Data 5 Gene ontologies of brain disorder risk genes based on cMAGMA
Genes (261): ABL1, ACHE, ACKR2, ADAM19, ADIPOQ, ADORA2B, AFTPH, AK7, AKAP8, AMT, ANKS1B, AP1S1, AP2A1, AP2S1, APOB, ARPC2, ART1, ATM, ATP1B1, ATP2A1, ATXN1, ATXN7L3, AURKB, AURKC, AVP, BAX, BFSP1, BOK, C21orf91, CACNB3, CALM2, CAMK2G, CASP9, CCAR2, CCL17, CCL8, CCR7, CD207, CD34, CD59, CDC42, CDC45, CDK6, CLASP1, CLGN, CLU, CNN2, CNOT1, CRYAB, CRYBB1, CSK, CSNK1D, CTNNB1, CTSB, DEGS2, DEPDC1B, DHDDS, DLG1, DLG4, DRD2, DSG3, DTX3L, EFNA1, EFNA4-EFNA3, EGR1, EGR2, EHD1, EML2, ENTR1, EPB41L3, EPO, EPS15, EPS8L2, EVI5, EXOC5, FBLN1, FCGR3A, FCHO1, FGF4, FGFR2, FKBP1A, FTL, GAB2, GBF1, GIMAP2, GLI3, GLIS2, GTF2H1, GUF1, HAS1, HDAC4, HDAC5, HINFP, HMMR, HPGD, HRC, HSF4, HSPA2, HSPB1, IFNA7, IFNE, IFNG, IGF2BP3, IK, IL1A, IL36RN, INA, INS, IRAK2, ITSN1, JAK2, KCNAB2, KDM3B, KIF22, KIT, KLHL5, KNTC1, LATS1, LDLRAP1, LMBRD1, LRCH4, LRRK2, LY96, MAP1LC3A, MAP2K2, MAPK13, MBD4, MC4R, ME2, MED17, MEF2C, MEIOC, MLLT3, MMACHC, MMP7, MNAT1, MRPS5, MTHFD2, MYDGF, MYH14, MYH3, NCOA3, NDST1, NEFH, NKX2-1, NLGN1, NLRC4, NME7, NOP53, NOP56, NR2E1, NSD2, NSF, NSFL1C, NUAK1, OAS3, P2RX7, P4HTM, PACSIN2, PAM, PARP1, PCDHA6, PDS5B, PDXK, PEX5, PGF, PI4K2A, PIAS1, PIK3R2, PIKFYVE, PITPNM2, PIWIL2, PKD2, PLAUR, PLEKHA1, PNLIP, POLG, POLK, POLQ, POLR2E, POLR2G, PPCDC, PPM1K, PPP1R15A, PPP1R16B, PRELID1, PRKCI, PRKCZ, PTPRU, PYGO2, RAB21, RAB7A, RANBP1, RAPGEF1, RBP5, REEP2, RFC3, RFX2, RHOA, RIF1, RIOK2, RNF24, ROCK1, RPA1, RPA2, SAMD8, SEC14L1, SERPINE1, SETD6, SGK2, SHC1, SHOC2, SIK1, SIX4, SLC17A7, SLC25A17, SLC33A2, SLC37A2, SMAD4, SMARCD3, SMUG1, SPACA9, SPATA22, SPRR2D, SPTLC1, STAT3, STMN3, STX3, SUN2, TAF6L, TALDO1, TAS2R46, TBC1D5, TDG, TECR, TGFB1, THPO, TLR2, TMEM14C, TMEM201, TNFAIP3, TNFRSF1A, TOR1A, TPR, TRAF1, TREM2, TRPM2, TSPAN32, TUBGCP3, UBQLN4, USP33, VEGFA, VPS36, WDR1, WNK1, WNK4, WNT3A, WNT7B, ZFYVE16, ZIC2, ZPR1

Column: NIHMS1554664-supplement-Sup_DataSet_5.xlsx-GO_PD-Unnamed_19
Caption: top of the list by performing an incremental enrichment analysis (Methods, see Supplementary Data 4–**5**)  Supplementary Data 5 Gene ontologies of brain disorder risk genes based on cMAGMA
Genes (257): ABCB6, ABCG1, ABL1, ACP5, ACTB, ACTN2, ADD2, ADORA1, AJUBA, AKAP9, AKT3, AMN, ANGPT2, ANXA6, AP5M1, APC, APIP, APOBEC3F, ARFGEF1, ARFIP2, ARHGEF10, ARID1B, ATG16L1, ATP1A1, AVP, BAX, BCKDK, BMP2, BMPR1A, BRPF3, CACNA2D1, CACTIN, CALM2, CALY, CAMK2D, CARD8, CASP8, CCL1, CCL24, CCNB1, CCT8, CD300LF, CDC23, CDC5L, CDK13, CDS1, CEACAM1, CHMP2B, CHMP5, CHURC1-FNTB, CLMP, CLTA, CLTC, CNN2, CNOT1, CNTLN, COL4A4, CREB3, CXCR5, CYP11B1, CYP3A5, DHODH, DICER1, DMTN, DNAJB12, DNM2, DRD2, DSCAM, DSG1, EFNA1, EFR3B, EHD3, ESPN, F2R, FCER1G, FER, FGF4, FGF8, FGFR1, FGFR3, FOXH1, FOXP1, FZD9, GATA2, GBA1, GBF1, GDPD5, GLI3, GNAT2, GNL3, GPSM2, GPT2, GPX4, GTF2H3, GUCY2C, GUK1, HADHA, HAO1, HCLS1, HDAC4, HES5, HIF1A, HPX, HSPA2, HSPA8, HYAL1, HYAL2, IFNA10, IFNA14, IRX3, JAK2, KAT2B, KAT6A, KAT8, KCNA1, KCTD10, KDM6B, KHDRBS2, KIF1C, KIF20A, KMT5B, LRPPRC, LRRK2, LSM10, MAEL, MAP2, MAPK1, MAPK3, MBD4, MC3R, MEAF6, MED17, MEPCE, MIB1, MORN4, MSTN, MYH1, NCAPD3, NCF1, NDE1, NDST1, NEDD4, NOD1, NOD2, NPC1, NSFL1C, NUDT16L1, OAS2, OGDH, OSR1, P2RX7, P2RY12, PARP6, PCDHGA2, PDGFB, PEX14, PFDN1, PI3, PIAS2, PIGU, PIK3R2, PKM, POLE3, POLR2B, POLR2F, PPARGC1A, PPIP5K2, PPP1CA, PPP2R1A, PPP2R5D, PREX2, PRKACA, PTEN, PTGDS, PTK2, PTPN22, PTPRC, PWWP2A, RAB29, RAB3GAP1, RAB7A, RABEP1, RAD23B, RANBP1, RBPJ, RFK, RIOK3, RNF181, RNF40, ROCK1, RORC, RPA1, RPE, RPH3A, RSF1, SEC14L2, SELENOS, SERPINE2, SETD1A, SF3B6, SGIP1, SH3GL2, SIRT7, SKIL, SLC11A2, SLC1A6, SLC25A24, SLC26A1, SLC26A3, SLC26A4, SLC36A3, SLC38A2, SLC4A10, SLF2, SNCA, SPAG5, SPO11, SRF, SRP19, SSH1, STAP1, STAT5B, STX3, STX8, SYNCRIP, TARBP1, TAS2R39, TBC1D20, TDG, TDRKH, TEK, TFRC, TGM4, TH, THPO, TLR4, TMED2, TMEM230, TNNI1, TRERF1, TRH, TRIAP1, TRIM32, TRIM46, TRIM72, TRPM2, UBC, UCN, VAMP2, VIP, VPS35, VPS37B, VSX1, YTHDF3, ZDHHC3, ZNF148, ZNF365

Column: NIHMS1554664-supplement-Sup_DataSet_5.xlsx-GO_PD-Unnamed_20
Caption: top of the list by performing an incremental enrichment analysis (Methods, see Supplementary Data 4–**5**)  Supplementary Data 5 Gene ontologies of brain disorder risk genes based on cMAGMA
Genes (249): ABCC5, ABL1, ACHE, ACMSD, ACTB, ADD1, ADORA2B, AFTPH, AK3, AK5, AKR1B1, ALOX12, ALOXE3, ANXA1, AP3B2, AP3D1, ARAP2, ARIH2, ATP11A, BACH2, BAG2, BCL2L1, BCL2L2, BRD8, BUB3, CACNA1A, CAMK2D, CAPN1, CBL, CCR5, CD59, CDIPT, CDK4, CFHR2, CHMP5, CHRNA7, CIB1, CKAP2, CLASP1, CLTCL1, CNIH1, COL11A1, CRH, CST3, CXCL12, CXCR2, CYLD, CYP26C1, DECR1, DHX58, DLG1, DLG2, DNAH1, DPAGT1, DROSHA, DSC1, DUSP10, DYRK1B, EDN3, EGFR, EGR1, EIF2AK3, ELAPOR1, EOMES, ERCC2, FAM13B, FBL, FBXL19, FGF10, FGF20, FGFR1, FGFR3, FYCO1, GATA3, GJA1, GLI3, GNAI1, GNRH1, GPT, GSTM1, HDAC4, HES5, HIBCH, HIF1A, HINFP, HIP1, HIP1R, HMBOX1, HMGB1, HORMAD1, HSPD1, IFNA13, IFNA2, IGSF9, IL15, IL18R1, IL1B, IL1R1, IL33, JAK2, KAT2A, KCND3, KCNMA1, KDM4C, KIF1A, KIF22, KIF3C, KLK6, KMT2D, LBH, LCP2, LDB1, LHFPL5, LIN28A, LMO3, LRRK2, LZTFL1, MAEA, MAIP1, MALSU1, MAP3K5, MAPK1, MAPK14, MBD3, MCU, MEFV, MMACHC, MORN4, MSH2, MTSS2, MYH2, MYH3, MYO5A, NEBL, NEIL2, NPY2R, OPRL1, P2RY12, PACSIN2, PARP9, PCNA, PDE8A, PDYN, PF4V1, PIGL, PKN2, PLCB2, PLCG1, PLEKHB2, POLD1, POTEE, PPP1R15A, PPP2R5B, PPP2R5C, PRKCD, PSAT1, PTGS2, PTN, PTPN1, PXMP4, PYGL, RAB10, RAD51, RB1, RBM4B, RFC3, RFC4, RIGI, RNGTT, ROCK1, RPA3, RPEL1, RPL7L1, RPRD1B, RUBCN, RXRA, SALL1, SCD5, SCT, SEMG2, SETD1A, SETMAR, SF3B1, SH2B1, SIRT5, SIX1, SKIL, SLC22A7, SLC25A11, SLC26A1, SLC26A3, SLC36A2, SMO, SMYD1, SOCS5, SPI1, SRPK1, SRSF7, STAT5B, STRN, STX1B, SUN2, SYNGR2, SYT2, TAF10, TAS2R43, TERF2, TERT, TEX19, TGM6, TH, THRAP3, TLR4, TM9SF1, TMC8, TMED5, TNFRSF1A, TNFSF13, TOR2A, TP53INP2, TPR, TPX2, TRA2B, TRAF6, TRAT1, TREM2, TSC2, TTC1, TUBA1A, TUBGCP6, TULP2, UBE2W, UCN, UROD, USP8, UTS2R, VEGFA, VPS39, VSIR, WASL, WDR18, WDR59, WNT3A, WNT4, XRN2, ZDHHC8, ZPR1, ZRANB3, ZW10

Column: NIHMS1554664-supplement-Sup_DataSet_5.xlsx-GO_PD-Unnamed_21
Caption: top of the list by performing an incremental enrichment analysis (Methods, see Supplementary Data 4–**5**)  Supplementary Data 5 Gene ontologies of brain disorder risk genes based on cMAGMA
Genes (240): ACOT8, ADORA2A, AGXT, AK9, ALOX12B, ANXA1, AP2A1, AP3B1, APOL4, ARHGAP31, ARHGEF2, ASH1L, ATM, ATP1A1, ATP5IF1, BCAS2, BCKDHA, BLOC1S6, BMP2, BRD4, C1QBP, CA10, CACNA1D, CBFB, CCAR2, CCK, CCL20, CCL7, CD40, CD46, CDC42, CEACAM16, CGB2, CHCHD4, CILK1, CKS1B, CLEC4A, CLN8, CLTC, COL3A1, CTNNA2, CXCL12, CXCR1, CYP1A1, DDX20, DHDH, DLG2, DLX1, DMC1, DYNC1I2, DYNLL1, EDN1, EFNA1, EIF5A2, EPB41L3, ERCC2, ERCC5, EREG, ETV5, EVI5, FAT2, FGF10, FGF20, FGF8, FOXC1, FSCN2, FTSJ3, FUS, FZR1, GAS6, GATA3, GGA3, GHRL, GNAS, GNPTG, GOPC, GPR35, GSK3B, H3-4, HIF1A, HOMER1, HOXA1, HSD17B2, IFNA17, IFNA7, IFNG, IFT122, IL18R1, ILK, INPP5F, INS, IPO8, ITGA8, ITIH5, ITPKB, JPH2, KCTD6, KIF18B, KIF21B, LDLR, LDLRAP1, LGALS13, LOXL2, LRRK2, LY86, MAFB, MAP1LC3A, MAPK1, MAPK9, MAPT, MAST4, MCRS1, MDM2, MEIOB, METTL21C, MMAB, MTA1, MTOR, MUTYH, MYH8, MYL12B, NAALAD2, NCBP2, NEK1, NFATC2, NID2, NOD2, NPPA, NPRL3, NTHL1, NUMA1, OLFM2, OPTN, OSM, OXTR, PACSIN2, PARP16, PARP2, PCNA, PDCD10, PDGFB, PDGFRA, PGC, PHACTR3, PIGG, PIK3CA, PIP, PNPT1, POLD2, POLD4, POLR2C, PPIL2, PPP1R13B, PPP1R16B, PPP4C, PRDM1, PRDM14, PRKCD, PRKN, PRTN3, PSEN1, PTGES3, PTPN1, PYCARD, PYGO2, RAB11FIP3, RAB27A, RAB29, RAB3GAP2, RAB5C, RAC1, RAC3, RANGAP1, RAPGEF1, RAPGEF2, RBM4, RFC3, RIC3, RNF126, RNF7, ROCK1, RPA2, RPGRIP1, SCAP, SCARF1, SEMG1, SERPINF2, SETD6, SHH, SHLD1, SHOC2, SLC17A6, SLC1A2, SLC26A2, SLC47A1, SLC4A10, SMO, SNCA, SNX10, SOCS4, SORBS1, SP140, SPTLC2, SRF, SSBP2, STAR, STAT5A, STX3, SYCP2, SYT5, TAS2R20, TCF3, TET2, TGFB1, THRAP3, THUMPD1, TIA1, TICAM2, TKT, TMC8, TMOD1, TNS2, TP53INP2, TPX2, TRIM21, TRIM54, TUBGCP2, UBB, UBC, ULK3, VAMP4, VCP, VIM, VPS35, VTI1B, WAPL, XCL1, YTHDF2, ZNF148, ZNF346

Column: NIHMS1554664-supplement-Sup_DataSet_5.xlsx-GO_PD-Unnamed_22
Caption: top of the list by performing an incremental enrichment analysis (Methods, see Supplementary Data 4–**5**)  Supplementary Data 5 Gene ontologies of brain disorder risk genes based on cMAGMA
Genes (233): ACER3, ACTR1A, ACVR1, ADA, ADORA2B, AKAP6, AKR1B1, AKT3, ALOX15B, ANAPC5, APOBEC1, APOL1, APP, ARHGAP21, ARHGAP31, ARIH2, ART1, ATG2A, AZGP1, AZIN2, BASP1, BAX, BCAR1, BCL3, BCL6, BECN1, BLOC1S1, BTRC, CCL2, CCNB1IP1, CCR1, CD79A, CD96, CDC42, CDH2, CDHR5, CDKN2A, CEACAM1, CENPV, CHMP4B, CLDN18, CLTC, CMPK1, CNTF, CPNE6, CSDC2, CXCL6, CYP11B2, CYP1A2, DAAM2, DBNL, DCTPP1, DEFB126, DHX58, DNAH7, DNAJB14, DNAJB8, DOCK9, DPYSL2, DTL, DTX3L, EEA1, EHD1, EIF4A3, ELOVL3, EPGN, ERCC2, ERLIN2, FBXL15, FCGR2B, FCHO2, FERMT1, FGF22, FGF9, FGFR1, FLAD1, FLG, FSHR, GBA1, GCDH, GDI2, GJC1, GLRB, GNAS, GPX1, GRHL2, GTF2F1, HAP1, HDAC7, HIP1, HM13, HOOK2, HOXA3, HSD17B14, HSF1, HSPE1, HYCC1, ID4, IFIH1, IFNA14, IFNA4, IFNA6, IFT140, IL1B, IRF7, KANSL1, KAT6A, KAT8, KATNB1, KCNE3, KCNJ10, KIF16B, KLHL18, L3MBTL1, LATS2, LDLR, LGMN, LHB, LONP2, LRRK2, MAIP1, MAP2, MAP3K13, MAPK14, MAPK8, MAPKAPK5, MBD5, MCOLN1, MEF2C, MEIOB, MET, MGST3, MMAA, MMACHC, MSH6, MT3, MTOR, MYC, MYH10, MYH9, MYO5A, NCK2, NCOR2, NEUROD4, NPY2R, NR2E1, NSFL1C, NUMA1, OSR1, OTULIN, P2RY12, P3H2, PARP1, PCM1, PDGFB, PER1, PHYKPL, PLEKHA4, POLE, POMC, POR, PPARD, PPP1R9B, PPP3CB, PPP4R1, PRDM2, PRIM2, PRKACB, PRPF3, PSME4, PTPRZ1, PYCARD, PYGB, RAB1A, RAB26, RAB27A, RAD51C, RANBP3, REV1, RFC3, RHOJ, RIPK2, RNF24, RNF4, RPA1, RPS6KA2, RRP15, SCARB1, SELENOK, SGMS1, SH3GL2, SIRT3, SIX3, SLC26A1, SLC26A2, SLC26A8, SLC4A2, SMARCAD1, SPRR1B, SPTSSB, SQSTM1, SRD5A1, SRSF4, STRC, SYNJ1, TARBP2, TAS2R30, TBC1D17, TDG, TELO2, TGFB1, TGFB2, TREM2, TRIM32, TRIM5, TUB, TUBG1, TXK, UBXN6, UTP6, VAMP8, VEGFA, VPS35, WIPF1, WIPI1, XBP1, XPNPEP3, XPO1, XRCC1, YAP1, YBX3, ZBTB1, ZC3H12A

Column: NIHMS1554664-supplement-Sup_DataSet_5.xlsx-GO_PD-Unnamed_23
Caption: top of the list by performing an incremental enrichment analysis (Methods, see Supplementary Data 4–**5**)  Supplementary Data 5 Gene ontologies of brain disorder risk genes based on cMAGMA
Genes (220): AARS1, ABAT, ADA, ADAM17, AGO4, AK4, AMBRA1, AP1M2, AP2M1, ASPA, BBS1, BECN1, BEST1, BIRC2, BUD23, CACNA1A, CACNA1H, CARD8, CBL, CBX5, CCL21, CCL25, CCL8, CCR9, CCT2, CD274, CD40, CDC23, CDH20, CDK5RAP1, CDK7, CGB3, CHRNA3, CHRNA7, CLDN7, CLTCL1, CNTF, CNTN2, CRCP, CRTAC1, CX3CR1, CYP11B2, DCAF4, DCTN6, DDRGK1, DENND6A, DEPDC1B, DNA2, DNAI1, DPYD, DTL, DUS4L, ECH1, ECT2, EDN1, EGFR, EGR1, EHD1, ELOVL7, EPB41L3, EPN2, ERCC3, ERRFI1, EYA4, FAHD1, FCGR2B, FGF1, FKBP1A, FNDC3A, FTO, FZD3, GAS6, GLI3, GPR161, GPX1, GREB1L, H2AX, HACL2, HDAC7, HIP1R, HMGXB4, HNF1A, HNRNPM, HRG, HRH3, HSP90AA1, ICAM1, IFNA13, IFNA8, IL17D, INAVA, INS, ISYNA1, ITFG2, JMJD6, KANK2, KDM3A, KDM4D, KDR, KLHL24, KRR1, LAMB4, LEPROT, LETM2, LRRK2, LYVE1, MAD2L2, MAP1LC3A, MAPT, MARK2, MCM2, MCM6, MGARP, MGRN1, MIB1, MINDY2, MTA1, MYBPH, MYD88, MYDGF, NCK2, NCOA2, NCOR1, NEIL1, NEK4, NFKB2, NLGN1, NOTCH1, NR4A1, NRBP1, NSG1, NTRK3, OBSL1, P2RX7, PARP1, PARP9, PDE6C, PDSS1, PDXK, PGLYRP3, PHACTR1, PHGDH, PIGH, PIK3R2, PKP1, PKP4, PLEKHA1, PMVK, PPP2R1A, PPP2R2B, PPP3CB, PRDM14, PRKAG3, PROM2, PTBP2, PTGIS, PTTG1, RAB11A, RAB5C, RAB7A, RAP1A, RB1, RBBP5, RBM46, RBMS1, RBMS3, REST, RFC5, RHOA, RHOT1, RILP, RNF4, RNF40, ROMO1, RPTOR, RTP3, SEC23B, SEH1L, SELENON, SENP2, SGMS1, SHANK1, SHC1, SLC25A12, SLC26A7, SLC27A1, SLC44A3, SLC46A1, SLC9A1, SMO, SNX10, SOX6, SPRR1A, SRF, STK39, SULF2, SUPT16H, TAB2, TAS2R31, TBC1D14, TBCD, TCHP, TCP1, TGFB2, TNK2, TRDN, TSPAN15, TUBA1B, TUBGCP4, TYRO3, UBC, UBE2K, UCN, URI1, USO1, VAMP5, VAPA, VCL, WT1, ZGPAT
